Paper: PMC12551270
Gene lists read by software from the paper's tables and supplementary files (Rummagene). Names were converted to human gene symbols, whatever the organism studied; row order is not kept.

Column: 12888_2025_7479_MOESM1_ESM.docx-0-characteristics
Genes (21): CSF1, IL10, CCL27, LIF, IL16, CXCL9, IL4, CXCL8, CSF2, CCL7, TNFSF10, IL13, KITLG, IL1B, IL18, IL9, CCL5, CSF3, MIF, IL17A, HGF
